Gene lists read by software from the paper's tables and supplementary files (Rummagene). Names were converted to human gene symbols, whatever the organism studied; row order is not kept.

Genes (5): CDH1, EPCAM, KRT18, KRT5, KRT8
Column: AJA-26-451.nxml-Supplementary_Table_1-Epithelial_cell

Genes (58): ATP6AP1, ATP6V0A1, ATP6V0B, ATP6V0E2, ATP6V1A, ATP6V1B2, ATP6V1F, ATP6V1H, COX11, COX4I1, COX5A, COX5B, COX6A1, COX6B1, COX6C, COX7A2, COX7A2L, COX7B, COX7C, COX8A, COXFA4, CYC1, NDUFA10, NDUFA11, NDUFA12, NDUFA2, NDUFA5, NDUFA6, NDUFA7, NDUFA8, NDUFA9, NDUFB1, NDUFB10, NDUFB11, NDUFB2, NDUFB3, NDUFB4, NDUFB5, NDUFB6, NDUFB7, NDUFB8, NDUFB9, NDUFS1, NDUFS3, NDUFS4, NDUFS5, NDUFS6, NDUFS7, NDUFS8, NDUFV1, PPA1, PPA2, SDHB, UQCR11, UQCRB, UQCRC1, UQCRH, UQCRQ
Column: AJA-26-451.nxml-Supplementary_Table_4-Gene; AJA-26-451.nxml-Supplementary_Table_8-Gene

Genes (54): ATP6AP1, ATP6V0B, ATP6V1B2, ATP6V1D, ATP6V1F, ATP6V1H, COX11, COX4I1, COX5A, COX5B, COX6A1, COX6B1, COX6C, COX7A2, COX7B, COX7C, COX8A, COXFA4, CYC1, NDUFA1, NDUFA11, NDUFA12, NDUFA6, NDUFA8, NDUFA9, NDUFB1, NDUFB10, NDUFB11, NDUFB2, NDUFB3, NDUFB4, NDUFB5, NDUFB6, NDUFB7, NDUFB8, NDUFB9, NDUFC2, NDUFS1, NDUFS3, NDUFS4, NDUFS5, NDUFS6, NDUFS7, NDUFS8, NDUFV1, PPA1, PPA2, SDHB, UQCR11, UQCRB, UQCRC1, UQCRFS1, UQCRH, UQCRQ
Column: AJA-26-451.nxml-Supplementary_Table_5-Gene; AJA-26-451.nxml-Supplementary_Table_9-Gene

Genes (70): ATP5F1A, ATP5F1B, ATP5F1C, ATP5F1D, ATP5F1E, ATP5MC1, ATP5MC2, ATP5MC3, ATP5ME, ATP5MF, ATP5MG, ATP5PD, ATP5PF, ATP5PO, ATP6AP1, ATP6V0A1, ATP6V0B, ATP6V0E2, ATP6V1D, ATP6V1F, COX11, COX17, COX5A, COX5B, COX6A1, COX6B1, COX6C, COX7A2, COX7B, COX8A, COXFA4, CYC1, NDUFA1, NDUFA11, NDUFA12, NDUFA13, NDUFA2, NDUFA3, NDUFA6, NDUFA7, NDUFA8, NDUFAB1, NDUFB1, NDUFB10, NDUFB11, NDUFB2, NDUFB3, NDUFB4, NDUFB5, NDUFB6, NDUFB7, NDUFB8, NDUFB9, NDUFC2, NDUFS2, NDUFS3, NDUFS5, NDUFS6, NDUFS7, NDUFS8, NDUFV1, NDUFV2, NDUFV3, PPA1, SDHC, UQCR10, UQCR11, UQCRFS1, UQCRH, UQCRQ
Column: AJA-26-451.nxml-Supplementary_Table_6-Gene; AJA-26-451.nxml-Supplementary_Table_10-Gene

Genes (48): ATP6AP1, ATP6V0B, ATP6V0E2, ATP6V1A, ATP6V1F, ATP6V1G1, COX11, COX17, COX4I1, COX5A, COX5B, COX6A1, COX6B1, COX6C, COX7B, COX8A, COXFA4, CYC1, NDUFA1, NDUFA11, NDUFA12, NDUFA13, NDUFA2, NDUFA3, NDUFA6, NDUFA7, NDUFA8, NDUFAB1, NDUFB1, NDUFB11, NDUFB3, NDUFB4, NDUFB5, NDUFB6, NDUFB7, NDUFB8, NDUFB9, NDUFC1, NDUFC2, NDUFS4, NDUFS5, NDUFS6, NDUFS7, NDUFS8, SDHA, UQCR11, UQCRC1, UQCRQ
Column: AJA-26-451.nxml-Supplementary_Table_7-Gene; AJA-26-451.nxml-Supplementary_Table_11-Gene

Paper: PMC11449408
